Paper: PMC10556188
Source: Rummagene, which extracts columns of genes from supplementary tables. Genes are given as human symbols even where the study used another organism, and not in the table's order.

Column: mmc1.pdf-3-Primary_antibodies; mmc2.pdf-15-Primary_antibodies
Genes (8): AQP3, CD68, DDIT3, ERI2, HAVCR1, ISG20, LCN2, PDE12
